Paper: PMC6587981
Source: Rummagene, which extracts columns of genes from supplementary tables. Genes are given as human symbols even where the study used another organism, and not in the table's order.

Column: IJC-144-746.nxml--Unnamed_0
Caption: group and showed no significant relationship between the age of control women (n = **1**)  Correlation of methylation levels with the age of hrHPV‐positive control women (n = 189, median age 37, range 30–64)ANKRD18CPC13orf18EPB41L3JAM3SOX1ZSCAN1
Genes (5): EPB41L3 RUBCNL SOX1 ZSCAN1 JAM3

Column: IJC-144-746-s001.docx-3-A_2; IJC-144-746-s001.docx-3-B_4
Caption: Dutch women with cytologically abnormal samples, all marker panels showed comparable test positivity (Table **S1**)  Table S1: Positivity for DNA methylation biomarkers in Dutch clinician‐collected cervical scrapings (using pairwise complete data). Table S2: Patient characteristics of the samples used for exploratory data mining. Table S3: The impact of cross‐validation settings on the SOX1/ZSCAN1 decision tree's accuracy on both training and testing sets. Table S4: Information gain estimates of all individual methylation markers either using all data points (N = 454) (A) or using only complete data points (B). Table S5: The impact of cross‐validation settings on the ZSCAN1/JAM3 decision tree's accuracy on both training and testing sets  Click here for additional data file
Genes (15): KCNIP4 SOX1 EPB41L3 ZSCAN1 TBX20 CDH6 ST6GALNAC5 TERT JAM3 SOX14 RUBCNL GFRA1 SLC6A5 GATA4 LHX8
